Gene lists read by software from the paper's tables and supplementary files (Rummagene). Names were converted to human gene symbols, whatever the organism studied; row order is not kept.

Genes (50): CD200, VCAM1, PGF, TTR, AGR3, DPYS, CTSK, EPB41, VTN, CMBL, UPK3B, ME1, APCDD1, TMEM163, TWIST2, KLK6, PPBP, PRKAR2B, CLIC3, ALDOB, C1QTNF2, RGS4, PYGM, MIOX, CRYAB, COL2A1, CHCHD10, PTX3, DNER, MYOCD, BCHE, NPY, CXCL8, REN, LRRC49, PAX5, DCX, APOB, PLTP, CAVIN4, TSPAN8, SBK1, RTN1, TFF2, SDR16C5, DOCK4, SLC26A3, APOA4, IGFBP1, DCT
Column: mmc4.xlsx-Up-Downregulated_Genes-Unnamed_1
Caption: Table S4. Tissue-Specific Genes Upregulated and Downregulated in Teratomas Initiated from Aneuploid Pluripotent CellsTissue-specific genes differentially expressed in chromosomally aberrant teratomas compared with teratomas initiated from diploid cells. Of the top 200 expressed genes in each tissue, a gene was considered differentially expressed when changed over 2-fold (either upregulated or downregulated) compared with control

Genes (44): TNMD, LEAP2, SIX1, ATP10D, OGN, GLS, TMEM163, DPYS, SAMSN1, SLC17A7, SI, FOXF2, ALDOB, LRRC49, MYL11, PRG2, PAGE4, CARNS1, CHRDL1, THSD7A, IRX3, CYP4B1, ASCL1, AGR3, NEFL, POU3F3, CAMK2B, VTCN1, SCG5, GREM1, HLA-F, AGR2, TRAF5, ALOX15B, MT1G, PRKAR2B, LGALS4, EMP3, SLPI, PTGDS, MAP3K20, PAX5, COL8A1, SLC17A3
Column: mmc4.xlsx-Up-Downregulated_Genes-Unnamed_2

Genes (40): INMT, OGN, MECOM, CGA, TMC8, MYRF, JPT1, ITIH1, HPD, NRK, BRI3BP, ANGPT1, TMTC1, MYOCD, PLAC8, CAMK2B, GPM6A, CLGN, ZNF521, DEPDC7, FABP7, PAX5, TMEM52B, ACTA1, ST18, TNMD, NPPB, DIRAS3, RBP2, GREM1, WIF1, SLN, PTPRC, ERVH48-1, FOXF2, GPX3, SLITRK6, SLC44A5, EMP1, MAP2
Column: mmc4.xlsx-Up-Downregulated_Genes-Unnamed_3

Genes (38): ATP8B1, IFI44L, SCG5, SLC34A2, ST18, REN, CD22, HS3ST3B1, CHRDL1, KISS1, ACTA1, DGAT2, PTX3, TSPAN8, TMEFF2, ALDH1A2, SIX1, EMX2, APOC3, OGN, APCDD1, MAP2, ALAS2, ANKRD44, GDAP1L1, SMTN, EDNRA, TNNC2, ITGB8, HOXD4, ALDH1A3, MYL9, FOXF2, ITIH3, RAB25, PTGDS, FOXA3, GPM6A
Column: mmc4.xlsx-Up-Downregulated_Genes-Unnamed_4

Genes (37): FBXO2, ALDOB, CDKN2C, QPCT, GREM1, CA2, DLL1, TBX5, FBN2, CLDN15, AHSG, TMEM54, PDGFRA, GYPB, RTN1, ITGA1, BICC1, ALDH1L2, MEX3B, COL8A1, DPYS, FABP7, CAVIN4, ABRA, SYT1, PPM1K, TNNC1, NEFL, CDO1, PAPPA2, DAPL1, MT1H, SLPI, EBF1, TNNC2, FABP4, NRCAM
Column: mmc4.xlsx-Up-Downregulated_Genes-Unnamed_5

Genes (33): HMCN1, VCAM1, ACTN3, PNMA2, RARRES1, PDE1A, DHRS11, FOXF1, SLC1A2, TAGLN, VGLL3, SLCO2A1, SDR16C5, EOMES, SYT13, CXCR4, HAO2, SLC22A7, CRYAB, HHATL, DAPL1, APCDD1, SLC4A1, EPB42, LAMA2, RFX4, PTPRZ1, LAMA4, ECM2, THBS1, ZEB1, INSM1, TNNC1
Column: mmc4.xlsx-Up-Downregulated_Genes-Unnamed_6

Genes (31): C5orf46, ADAMTSL4, MECOM, SCN3A, RBP5, COL14A1, ABRA, ARG1, DPEP1, GRIA2, RARRES1, FGL1, TTYH1, FNDC1, KIF5C, EMP1, FCN2, CTNND2, CDA, CRTAC1, ITGB6, ASPN, SLC25A4, SLC1A2, BAZ1A, CREB3L1, TFF2, DPY19L2, DEPDC1B, CEBPA, OSR2
Column: mmc4.xlsx-Up-Downregulated_Genes-Unnamed_7

Genes (25): EMX2, DHRS11, TMEM100, SLC10A1, ITGB8, GREM1, TTR, SCN7A, SYT1, ADAMTS5, PLPPR1, CEMIP, CYP19A1, LCN2, CP, PKIB, CKMT2, FMO1, EBF1, CUX2, ERAP2, PDLIM7, CTRB2, CST6, NTRK2
Column: mmc4.xlsx-Up-Downregulated_Genes-Unnamed_8

Genes (25): CD200, FOXF1, JUP, VXN, KLF1, NRCAM, ACTN3, NFKBIZ, SERPINC1, HACD1, NOVA1, LAMA4, KLB, WDR72, FUT9, CRMP1, CLGN, TNFAIP6, APOC1, SLC5A12, NCAM1, TF, PLVAP, MAP2, FOXF2
Column: mmc4.xlsx-Up-Downregulated_Genes-Unnamed_9

Genes (23): AGR2, EBF1, AHSP, FABP4, MAP3K20, HHATL, EMP1, ATP8B1, PLEKHG1, FOXF1, DPEP1, VXN, PLAC1, FAT3, SOX11, LRRTM2, OSR2, LAMP5, RUFY3, SERPINA1, PRR15, MT1G, PITX1
Column: mmc4.xlsx-Up-Downregulated_Genes-Unnamed_10

Genes (22): OGN, GSTA1, ECM2, TRPS1, TSPAN8, PNLIPRP2, HPX, TMC8, USP2, ZG16, NEFM, AFF3, OSR2, CTRB2, CCDC13, SLC8A1, RUFY3, APOA2, PLEKHH2, GPM6A, ATM, TBX3
Column: mmc4.xlsx-Up-Downregulated_Genes-Unnamed_11

Genes (22): ALDH8A1, CHL1, LAMP5, CST6, PTCH1, LDB3, FBP2, MYBL1, MN1, CLCNKB, PLP1, CKMT2, CD74, SMTN, SCN7A, ITGB8, FUT9, CILP, NEFM, TWIST1, ALDH1A2, EPB42
Column: mmc4.xlsx-Up-Downregulated_Genes-Unnamed_12

Genes (17): KIF5C, TNFSF10, SLC60A1, TMEM100, ITGB6, SLC13A5, MYOCD, CPB2, DCLK1, KIF21B, THSD7A, FAM13C, MYL9, PLAAT3, ANGPTL1, BCHE, PLP1
Column: mmc4.xlsx-Up-Downregulated_Genes-Unnamed_13

Genes (19): FBP2, NRARP, PNLIPRP2, HHIP, CYP2A6, TFR2, PRRX1, TBX5, ZNF160, RAB3C, WIF1, FGA, CRABP2, PLP1, MEGF10, FAM13C, SLC23A1, CNR1, LGALS4
Column: mmc4.xlsx-Up-Downregulated_Genes-Unnamed_14

Genes (14): MYH6, MAMDC2, KRT24, MYOZ1, GPM6B, GAD1, AGTR1, AGR3, SLFN5, EBF3, TF, PLP1, NCAM1, DIO1
Column: mmc4.xlsx-Up-Downregulated_Genes-Unnamed_15

Genes (11): RBP4, RFX4, WT1, KLF1, TIMP3, MEGF10, POU3F2, TNNI2, SLC1A2, PNMA2, CP
Column: mmc4.xlsx-Up-Downregulated_Genes-Unnamed_16

Genes (12): CXCL17, ELAVL4, SYT11, PTPRZ1, TMEM35A, NTN4, COMP, LIPC, DCLK1, ANGPTL3, CSRNP3, LDB3
Column: mmc4.xlsx-Up-Downregulated_Genes-Unnamed_17

Genes (10): BMPR1B, UBE2QL1, CYP1A1, RAB3C, NAP1L2, NOVA1, GPR27, APOM, GPM6B, TMTC1
Column: mmc4.xlsx-Up-Downregulated_Genes-Unnamed_18

Genes (9): SLC1A2, DLL1, CDK5R1, GLT8D2, AADAC, GPM6B, NCAN, SNAP25, ARG1
Column: mmc4.xlsx-Up-Downregulated_Genes-Unnamed_19

Genes (7): SYT11, ANKRD44, GRIA2, HBE1, COL14A1, ELAVL3, SLAIN1
Column: mmc4.xlsx-Up-Downregulated_Genes-Unnamed_20

Genes (9): APOH, RALYL, MTURN, CTSK, GPM6B, SYT4, PCDH9, BMPR1B, CYP8B1
Column: mmc4.xlsx-Up-Downregulated_Genes-Unnamed_21

Genes (7): LRRTM2, SCD5, CH25H, SLC10A1, NTN4, MT1H, SNAP25
Column: mmc4.xlsx-Up-Downregulated_Genes-Unnamed_22

Genes (7): APOC1, CX3CR1, PCDH9, ST8SIA2, TTYH1, SLITRK5, TMOD2
Column: mmc4.xlsx-Up-Downregulated_Genes-Unnamed_23

Genes (8): SLC4A1, LSAMP, SLAIN1, SOX1, ADAMTS5, RIMS3, CELF5, SYT11
Column: mmc4.xlsx-Up-Downregulated_Genes-Unnamed_24

Genes (9): MEX3B, SEPTIN3, NRXN3, ORM1, OLIG1, B3GAT2, APOA1, ANGPTL1, MTURN
Column: mmc4.xlsx-Up-Downregulated_Genes-Unnamed_25

Genes (9): CLEC1B, EBF1, ST8SIA2, PCDH9, ATL1, DPYS, SNAP25, ARNT2, CSPG5
Column: mmc4.xlsx-Up-Downregulated_Genes-Unnamed_26

Genes (7): NCAM1, CTNND2, PLG, TRIM2, NRXN3, DCLK1, MYO5A
Column: mmc4.xlsx-Up-Downregulated_Genes-Unnamed_27

Genes (7): ATL1, GYPB, PCDH9, APOA1, FZD10, EPHB1, SCD5
Column: mmc4.xlsx-Up-Downregulated_Genes-Unnamed_28

Genes (8): B3GAT2, ORM1, AKR1D1, MYT1L, KIAA1549L, HMCN1, RNF182, LSAMP
Column: mmc4.xlsx-Up-Downregulated_Genes-Unnamed_29

Genes (7): RNF182, NSG2, MTURN, PRRX1, CNTN1, DCXR, TRIL
Column: mmc4.xlsx-Up-Downregulated_Genes-Unnamed_30

Genes (6): ATL1, APOC1, NCAM1, NAV3, OSR2, TRIM2
Column: mmc4.xlsx-Up-Downregulated_Genes-Unnamed_31

Genes (7): DCLK1, CYP8B1, ATAT1, ATL1, CSRNP3, EBF3, APOH
Column: mmc4.xlsx-Up-Downregulated_Genes-Unnamed_32

Genes (7): C4BPB, SLC38A3, MTURN, INA, ATP6V1G2, ITGB8, ATP1A2
Column: mmc4.xlsx-Up-Downregulated_Genes-Unnamed_33

Genes (6): ANLN, SNAP91, TMEM35A, AFF3, FEZ1, TFR2
Column: mmc4.xlsx-Up-Downregulated_Genes-Unnamed_34

Genes (5): CUX2, MPPED2, FMNL2, DCLK1, ABCG5
Column: mmc4.xlsx-Up-Downregulated_Genes-Unnamed_35

Genes (6): UBE2QL1, RBP4, FAT3, PLCB1, FMNL2, F5
Column: mmc4.xlsx-Up-Downregulated_Genes-Unnamed_36

Genes (5): PRAP1, CPB2, MAP1B, INA, LIX1
Column: mmc4.xlsx-Up-Downregulated_Genes-Unnamed_37

Genes (5): BTBD8, APOA2, FGA, SYT4, MAP4K4
Column: mmc4.xlsx-Up-Downregulated_Genes-Unnamed_38

Genes (5): ALAS2, NAP1L2, TRIL, SLC44A5, CYP2A6
Column: mmc4.xlsx-Up-Downregulated_Genes-Unnamed_39

Genes (6): GAD1, FABP7, FABP1, FTCD, POU3F2, CTNND2
Column: mmc4.xlsx-Up-Downregulated_Genes-Unnamed_40

Genes (5): POU3F3, CSPG5, TF, MAP1B, SLC13A5
Column: mmc4.xlsx-Up-Downregulated_Genes-Unnamed_41

Genes (5): HBZ, GPR85, CP, TCEAL7, SOX11
Column: mmc4.xlsx-Up-Downregulated_Genes-Unnamed_43

Genes (107): RBP2, SFTPD, VGLL1, APLP1, MTUS2, UPK3B, GPRC5A, CPB1, SLN, SLC5A12, SI, ZIC1, PYGM, COBLL1, NAP1L5, TTYH1, APOA4, TYRP1, DCT, LGALS4, ADAM12, CER1, ITIH2, DNMT3B, KLK6, NCAM1, FABP4, AKR1D1, LRP2, TSPAN8, HBM, EBF1, PLAC8, GPD1, DDC, CAMK2N1, AHSP, AHSG, TFF3, LIN28A, CNTN2, NTS, PDZK1, RHAG, RGS4, FMO1, NRGN, MBNL3, SPINK1, TMEM100, DNAJC6, FGG, ABRA, FGB, NKX2-3, APOB, STMN2, HPX, ECM2, LNPEP, CD36, HPCAL4, SLC26A3, PPARG, ENPP2, CNR1, SORBS2, ASPN, CX3CR1, RTN1, TMEM45A, DGAT2, CDKN1C, CDH17, SERPINA1, SRGN, DCX, GCG, SLPI, NANOG, CRIPTO, BAALC, BCO2, NPY, GPM6A, L1TD1, FMOD, PAPPA, MYL11, SMTNL2, SST, ALB, ANKS1B, GDF3, CLIC3, ERP27, CP, CST6, ZG16, DPPA4, SLC8A1, CNTNAP4, MYH6, LMO3, POU5F1, DSC3, PAGE4
Column: mmc3.xlsx-100_Gene_List-Gene_Symbol
Caption: from all three germ layers as well as placental genes, reflecting an extraembryonic tissue (**Table S3**)  Table S3. Genes Enriched for Tissues from Three Germ Layers and Placenta Used to Calculate TeratoScoreOne-hundred genes were selected to represent tissues from all three germ layers and extraembryonic tissue in order to calculate tumors’ TeratoScore. Genes enriched for each tissue were selected computationally and verified as being tissue specific using Amazonia! online database (Le Carrour et al., 2010). Tissues with similar gene expression were merged into a single larger category. An additional set of ten genes representing pluripotent markers was selected. These genes are not taken into account when calculating TeratoScore. Listed are gene symbols, approved names, and chromosomal locations

Paper: PMC4471824
